Paper: PMC13605360
Source: Rummagene, which extracts columns of genes from supplementary tables. Genes are given as human symbols even where the study used another organism, and not in the table's order.

Column: v1.xml-Table_1-Gene
Genes (6): ESR1, MCPH1, MDC1, RAD52, TOPBP1, TP53BP1
